Paper: PMC5575223
Gene lists read by software from the paper's tables and supplementary files (Rummagene). Names were converted to human gene symbols, whatever the organism studied; row order is not kept.

Column: AMS-13-30308.nxml--Alleles
Caption: primers, the PCR conditions and the restriction enzymes for each SNP are listed in **Table I**  Genotyping methodologyTERTFOXO3Ars13217795ADIPOQIGFBP3
Genes (5): ADIPOQ, FOXO3, IGFBP3, TBXT, TERT
